Paper: PMC10162434 (part 3 of 4)
Gene lists read by software from the paper's tables and supplementary files (Rummagene). Names were converted to human gene symbols, whatever the organism studied; row order is not kept.

Column: table_s3_ddad007.xlsx-Smooth_muscle_cells-Upstream_Regulator
Caption: to hand with suppression of cell proliferation orchestrated by transforming growth factor β1 (25) (**Supplementary Material, Table S3**)  Click here for additional data file
Genes (1338): FSHB, FOXF2, BCAP31, FBXL2, EFNA4, SPHK1, GNA15, LIF, CCN2, INHBA, USP35, CD82, MAPK8IP1, SP3, SEMA7A, F2R, ATM, NR3C1, HSF1, NNMT, USE1, ADCYAP1, EPHA2, RGCC, NDRG1, PPP1R1B, CTCF, VDAC1, AKIRIN2, PEMT, NGEF, GRIN1, IL11RA, TMBIM6, TLR4, RGS2, HDAC4, ATF6, S100A4, PKD1, KLHL21, RANBP2, SMO, TEAD4, SREBF1, SP2, PLPP3, POMC, AVP, ADRA2B, RARA, NFATC2, SPP1, SORL1, FLT1, USF1, MAF1, PPY, MEF2D, FBXO25, NCOR2, CYP1A1, ARTN, UBE2K, MST1, MYZAP, ARF1, ZDHHC21, AZIN1, RPS15, UBA1, CDH1, ARHGEF1, GSN, PURB, AKT2, LDB1, EPGN, IL6R, FGF8, RUNX3, AGER, CASQ1, STK3, MLXIPL, CTSG, PPARGC1A, PTH, NR4A2, ANGPT1, SFTPA1, SOAT1, ANTXR2, NKX1-2, TGFBR1, MAPK3, RBM20, FGF1, DDIT3, GLIPR2, GNRH2, EGR1, APBB1, ARHGEF11, CYP11B2, EIF2B1, YBX3, ACTG1, MAP2K4, XDH, MAP2K7, PDE3A, CREB3L1, RETN, NBN, PLAT, ROCK2, HNF4A, ARHGAP21, NCOA4, ATP2B2, RAF1, PTPRR, MYL2, GDF2, ECE1, ADRB3, ORAI3, YAP1, CKAP4, GNA13, TIAM1, REL, MAPK11, TRPC4AP, DYSF, S1PR3, SULF2, TFPI2, MYO6, TCF4, FBXO4, PRKG1, CD160, VHL, FGF4, IFNB1, PTEN, HSPA9, SLC11A2, CRH, CXCL12, MVP, QPCT, UBE2D3, JAG1, PDLIM2, PLAC1, TGFB2, YTHDF1, KAT2A, IL6, E2F3, ETS1, TBX5, RCE1, HSPBP1, CAV2, CRYAB, CSNK2B, HOXB8, ERCC6, H1-2, ITM2C, SOX5, SPZ1, YWHAQ, CCND1, MAFB, DGCR8, SETD2, PKIA, UBE2V1, FBXO31, PRL, LMO2, LEPR, FAM3B, SEC23B, NOTCH2, EN1, LARP1, SHH, TGFBR3, BCLAF1, RPS6KA5, SP100, NAT8, ARHGEF17, KLHL2, VAV1, CRHR2, STAT1, RB1, CSF1R, APC, SNRNP70, NOS3, ATF3, SIX5, RHOA, THRA, HAVCR1, ARHGAP31, PCDH11Y, MST1R, NEUROG1, FAT1, CCN1, PRKCE, SRP54, TWIST1, HMGN1, URGCP, KDR, PROK1, ACVR1, RAB11FIP3, ROR1, RAC3, TLCD3A, NIBAN2, SNX17, GSAP, ATP7A, MPZ, EOMES, TGFB1, PICALM, RER1, S100P, TTN, MEF2C, ALOX15, TOX, PRNP, OTULIN, EPRS1, SEMA3D, SOCS3, SGPP2, CAV1, SMARCC1, PIAS1, EPCAM, AP4E1, U2AF2, SGCA, FOLR1, ZYX, OXT, CRB2, ARHGAP5, SMAD1, GPC3, ISLR, GHRHR, AGTR1, A2M, PSMB11, CD24, F2RL1, MED15, GGA1, F3, PARP14, RPL22, ANTXR1, PCSK9, SCD, EDN1, ACE, MMP12, P2RY1, NUS1, LGR6, NCEH1, THRAP3, ADAM19, PDGFC, PTPN6, CHD4, CYP2C9, ATE1, MYL11, IL4, HNRNPH3, PDPK1, ELL, ARID1A, MEN1, SLCO1C1, NOTCH3, WNT1, IL15, SEMA3A, NGFR, BPIFB1, CLEC11A, SIX1, CERT1, NOX4, NPC1, BMX, GLS, CASR, HSPA4, PIK3R1, GRK2, SOX2, PRKAA1, ZEB1, IL2RB, LONP1, SMARCD3, MARK4, MECOM, NGB, RNF187, ACTB, SGF29, RETNLB, SLC3A2, SORCS1, ELK4, FSTL1, DNMT1, SHC3, FAS, BORCS8-MEF2B, KLF5, WT1, FOXA1, FOS, CNTF, MRTFA, SS18, PPP1R15A, EEF2K, ESR1, HRG, TP73, ADORA2B, EIF2B5, SF1, SPMAP1, S100A8, EHD2, FN1, SLC9A6, BTG2, MLXIP, SLC14A2, SOX17, PDE1C, RRP1B, CD99, PDHA1, GNA14, LMNB1, GAST, ATP1A2, CDKN1B, LDLR, DNMT3B, CXCR1, SMAD7, HTT, HP1BP3, NREP, SYK, ITGA9, VAMP3, ATXN2, ARID5B, GLI1, ZNF106, IDH2, ZNF322, LPXN, NR4A3, SERTAD1, CALCOCO1, BRAF, TXNIP, CAMK4, PSMC1, MED28, GPHB5, RTN1, PRKACA, NFKB1, SALL4, MAPT, INSR, QKI, SH3KBP1, S1PR2, SCN1B, SCN7A, SLC39A4, ABLIM1, FOXP3, P2RY2, ACP1, STAT3, SNCA, ERBB3, NDUFA13, EPHB1, ABLIM2, INHBB, PHIP, HNRNPA1, PPARG, NRG1, ADAMTS12, GATA4, TFRC, ADRA1B, MANF, UCN, PIN1, ATP2A1, HTATIP2, RALGDS, TBPL1, NFE2L2, PRKCB, ECE2, NODAL, RAC1, CHRM1, ADAM10, MAP3K5, TOR2A, MME, ANGPT2, EGF, MAPK12, ATP6AP2, MTOR, FOXO3, IKBKB, KCNJ10, ILKAP, F7, DLL4, CELA1, SPHK2, MLF1, SNRPA, HEYL, CACNA1C, GIP, AHNAK, ACADS, HAND2, HGF, COL9A1, LOXL1, TWIST2, STS, RING1, CLN5, IRF6, TAF4B, ATP2A2, ALDH1A2, GHR, ACTN4, TSC2, TRH, FTO, DNMT3A, PMP22, NCOA6, STIL, CLOCK, ID3, FANK1, EIF2AK3, CSRP3, CALCA, PDE4A, NKX2-3, MAX, CREBBP, HPS1, OGT, RRAD, SIGLEC8, ADCY2, H1-1, CXCL8, CCDC88C, F2, FOXA2, ID1, SMAD4, KDM3B, MSI2, PTGER4, DPH1, TNFAIP8, PAK2, FRS2, MFN2, ENG, NANOG, SUCNR1, MAP2K6, PTX3, FGF12, AP2A1, TRIM28, ITGA11, GCNT1, SPTLC2, ZBTB18, MET, IPMK, LAMC1, VLDLR, EIF2B2, SERPINC1, DCN, FGF19, PDGFRA, AKT1, TAX1BP3, OMG, NGF, RPLP0, NELFB, HSPA5, VWF, DAPK3, ADAP1, MAP3K7, SGCB, DLL1, KDM5B, MDK, SST, COL10A1, EIF2A, STEAP3, RBPJ, RRM1, IFNG, S1PR4, ZMIZ2, ALKBH1, BACE2, NFIX, PDIA6, SBDS, SRC, HIF1A, POU2F1, BRCA1, ASB9, MLX, COLQ, TOB2, IGF1, PES1, PTPRU, NRAS, CD44, RTN3, STOX1, ACOX1, SYNJ1, DERL1, TOR1A, CDK1, ERBB2, HAS2, COL18A1, NMB, IL9, NOTCH1, MMP9, RAP1GAP, CD40, SMAD3, SGCG, TRPV1, PRKN, ADA, RBM17, LGALS3BP, PCSK4, MLH1, LIN28A, INHA, PNN, GAD1, EXOSC10, REN, BAG1, COL2A1, NR3C2, GDF9, SATB2, TP63, IL2, PPP1CA, TFAP4, FAAH, POSTN, E2F1, FOXO4, IGFBP2, KDM1A, FOXO1, HOXA5, NOSTRIN, METTL1, MAOA, RXRA, AGT, MGAT4A, VEGFA, ACE2, CDKN1A, MFGE8, HSF2, PXDN, SPTBN1, GPC6, NF1, LEF1, UHRF2, CYB5R4, IL33, MAPKAPK3, PPP3CA, UPF2, HOXC8, SNAI1, AXIN1, GATA1, SLC13A1, CALHM1, BIRC5, STAT5B, EXT1, SPRY4, STXBP3, FICD, S100B, GH1, NFYB, UCHL1, BMP7, ARHGDIG, TRAF3, MAPK14, ZNF467, PAX3, MAPK8IP3, MECP2, DMD, NDUFAF3, MYH11, SEL1L, JUND, HEY2, CGA, CDK5R2, MKNK1, RNMT, ACTA2, EDEM1, SRPK2, CTF1, HMGA1, GGA3, DACT3, LCAT, GIMAP1-GIMAP5, NUCLEOLIN, SMARCB1, JUN, CNR2, FGF2, COMP, DAB2, UBTF, SUZ12, CX3CR1, CD38, SRSF3, CX3CL1, SMARCA4, KDM2B, PTOV1, THBS1, PKN1, DMPK, FOXL2, ITGAV, S100A9, LAYN, PSMD14, CCN4, EFNA3, MDC1, BMP2, COL6A2, SNAI2, STUB1, CSDE1, LMNA, PRRX1, RASSF7, PSEN1, LLGL2, MTA3, IGFBP4, FLVCR1, SUPT16H, GNA12, MAPK1, GNAQ, HMGCR, SAFB, KIF21A, MCF2L, APP, HOXA10, ADRB1, KDM3A, CCR2, LRP6, MAPK8, IL1R1, WNT5B, NR1H4, PTGS2, SERPINA1, COL6A3, DCX, STAMBPL1, HSP90B1, SLC25A13, OLA1, TGFB3, AATF, FEZF1, TCF7L2, NPM1, KRAS, ERBB4, ANXA1, ARHGEF12, PLCG1, ID2, TRPV4, HM13, ARHGEF2, SATB1, MUC1, KCTD10, CDK5, ITGB2, PRKAA2, CSNK1E, GTPBP4, FOXF1, IL24, YWHAB, OSM, HDAC3, METTL3, KDM4A, GATA6, APBA2, GPHA2, FUS, CREM, EIF4H, PARP10, ZFP42, CSF2RA, APOM, CSK, SRF, RLN2, WAPL, SPI1, PTPRF, GNG2, IL1A, PARP1, EFNA1, COL5A1, NHERF2, TAB1, ADORA2A, GCLC, IPPK, ARHGEF28, GLIS2, EGFR, ARCN1, LCN2, RPS19, RANBP9, BMP10, PELP1, YES1, GABRG2, AMOT, ICMT, SPRY2, NFATC1, CRBN, IRF4, HOXA3, ADM, ATAD2, CST3, ITM2B, ELAVL1, FGFR1, INS, SKIL, MUCL1, CDX2, FRAT1, PLN, LAMA4, TTR, TLE1, CCL5, HNRNPA2B1, SOX9, ITGB3, EGR2, BRD4, IL6ST, MAP3K1, NFYA, ITGB1, HDAC6, EDN3, ECD, FADD, WASF1, KISS1, SRI, JUNB, RICTOR, KLK6, CDC25B, OSMR, CINP, AGAP2, CYB561A3, CNTNAP1, CTNNB1, GHRH, DICER1, RUNX2, FERMT2, MNT, IL11, SAMSN1, APLN, TLR2, BARX2, ANKS1A, TNFSF11, GPD1, OGA, CREBZF, FBN1, ADH5, FBLN2, MMP1, OLFM2, GRIN3A, HPGD, ALDH2, GPI, NOP58, SPON1, CYP1B1, VCAN, NR5A2, DDX17, HNRNPK, LIPE, EFNA5, PTH1R, ATN1, PIWIL1, BMPER, CAMLG, FOSB, HDAC1, IL1B, SNAP23, POLDIP2, AR, HMG20A, LRPAP1, ARK2C, ADRA1D, IL5, GBP2, UBA5, RND2, ABRA, ABCB4, ITGA5, PDGFRB, IRS1, C1QL1, VENTX, BCL6, CD40LG, APOA1, BATF2, TRIM24, SOX11, MAPK8IP2, AHR, IGF2, TREM2, MEMO1, SIRT6, ENTPD7, KLF4, FGF14, MYOC, CALR, RDH16, PAK3, ADAMTS13, ARFGEF2, EDNRA, KIFAP3, FKBP10, CSNK2A1, DEF6, STK40, MAPK9, SULF1, SOX6, AREG, ZBTB1, NASP, GDNF, ZFYVE9, PTK2B, DRD2, RAC2, SFRP1, SYNPO, SUMO3, TRPM3, KNG1, RAMP3, PPP1R1A, CCN5, MARCKS, ITCH, STMN1, GFRA1, BRD2, TMEM184A, AMBRA1, BDNF, PYGO1, ALB, GRP, FREM1, C3, CTNNAL1, OPA1, SOCS1, MTTP, MIF, RNF7, CDKN2A, MAP2K1, ATF4, MAP2K5, KLC1, KCNMA1, ABCA2, CIP2A, UFC1, RHO, PLG, EHD1, IFRD1, MYC, XRN2, ANO1, EWSR1, NRP1, CST5, KL, MEF2A, ARF3, RUNX1, COL4A3, HEY1, DHCR24, SMAD2, SERPINA3, ARID1B, POMGNT1, SAFB2, MAPK15, ACVRL1, GPER1, HRAS, PTP4A1, FMOD, HES1, SYVN1, KDM5A, RFC4, HOXA4, RASSF1, ATOX1, GALR1, SP1, PRR7, MYOZ2, LAMA2, CDC42, FSHR, PCBP2, EPAS1, METTL5, EXOC5, RNF20, PRKCA, ADAM12, DOT1L, RAG2, SLC1A2, MAPKAPK2, DACT1, NRDE2, IREB2, MAP3K3, PPP5C, SMURF2, CYP19A1, GATA3, BAP1, RHOJ, TIMP3, CFL1, TEAD2, MYCN, MYD88, DTX1, EP300, SERPINE1, ILF3, DSPP, CR1L, TNF, ITIH5, ABLIM3, FILIP1, MAPK10, KISS1R, DKK1, CIB1, FA2H, HDAC7, PTK2, CREB3, LGALS1, BHLHE40, MSTN, BEST4, TGS1, CCDC62, VGLL3, GNRH1, ACTC1, ELL2, KCNJ12, NME1, MYOCD, APBA1, ACSL4, CHRM3, ACSL5, RTN2, ELK1, DST, HIC1, CDH2, CSF2RB, DYRK1A, HOXA9, LTBR, POLR2A, IL17A, HGS, SDF4, TEAD3, NCOA3, ESR2, BMP1, ADGRE2, FZD8, EPO, EHF, RTN4, MAML1, REM2, CSHL1, H2AX, DDX5, EIF6, WNT5A, MGP, CEBPA, ERVW-1, LCK, GRN, CLDN7, PDGFB, SNRK, RND3, AKAP13, RELA, MASTL, IL10RA, SELENOS, NOTCH4, SERPINF1, DLST, AIF1, MAPK7, EPHX2, ALOX12, TBP, FBXL20, GFUS, CSF3, RAB5B, CTSB, YY1, ATF7IP, LAMP2, CEBPB, PHF6, TEAD1, MYOD1, IKBKG, EFNA2, SRGAP1, RET, CRHR1, FGF21, APH1A, CUL3, ATF6B, STMN2, NPS, VDR, NAB2, PDX1, PLAUR, VCP, PACS2, DAG1, SAV1, IL3, BMP6, LEP, CDK20, RPRD1B, PLAA, TOM1, RLIM, MTA2, MAT2B, YOD1, ARNT, PPIF, ADRA1A, RXFP1, ZNF426, POLG, BCOR, AMOTL1, GPAT4, POU4F3, NFKBIA, TRIM37, TFAP2C, ADIPOQ, LAPTM4B, ETV5, HNRNPC, ADAMTS5, FOSL1, DNAJB4, TGFB1I1, TGFBR2, JAK2, SGPL1, CSF1, IGF1R, TP53, POU2F2, MAP3K12, KLF2, YWHAZ, ETV4, KITLG, MAPK13, HNF1B, ITGA1, HDAC9, UTS2, PTGES, NCK1, FHL2, GRAP, SP110, HMOX1, TFAP2A, ERN1, CDK5RAP3, CELF1, MTHFR, PROCR, CLU, ATF2, IDE, ROCK1, CAT, VANGL1, WNT3A, ARAF, SRFBP1, LILRB1, SOD1, GTF2I, SIRT1, PLAU, CHUK, KLB, USP38, SFTPA2, STRAP, COL3A1, AMOTL2, CALCR, PMS2, CREB1, MTA1, NPR1, CCK, PGR, TPH1, GCLM, RPS6KA4, KLHL42, EIF4G2, RB1CC1, MAP3K8, TAF4, PTPN3, NOS1, SIN3B, NTF3, MED16, EMP2, KLF11, MRTFB, PTHLH, CCNDBP1, NSUN6, ACVR1C, PTTG1IP, DDX3X, CDC73, KDELR1, WFS1, NECAB3, SLC15A4, STK11, TCF3, VPS26A, CRABP1, ERN2, PPP2R5E, XBP1, CD28, F10, BCL3, BMP4, FOXM1, PI16, ZFHX3, CAND1, PNPLA8, APOE, TH, TEX11, IL2RA, FBXW7, TRIM72, FBXO8, NPVF, ERG, PTGER1, DKK3, RARG, DDX25

Column: table_s2_ddad007.xlsx-RPE-Unnamed_0
Caption: PCW and later (20 and 21 PCW) stages of development of the second trimester (**Supplementary Material, Table S2**)  Click here for additional data file
Genes (1732): RPRM, NFIC, RHOB, RPS15A, SLC25A16, ATF3, LY6E, SF3B3, CTSZ, RYK, TMUB1, AHCY, APLP1, MRPL28, CAPN2, NR4A1, DLGAP4, CLEC11A, PTMA, KDM6A, RREB1, KRTCAP2, OXA1L, ANXA5, CHKA, PLXNC1, COMMD4, DENND5B, PLEKHH2, NPC2, PPIP5K2, DEDD2, CSNK1G2, WDR74, PLCG2, SUMF2, BTN2A1, NID1, MAN1A2, GINM1, CGN, COL27A1, RPS14, POGZ, SERTAD3, VCAN, EGFL6, AFDN, WDFY3, NAT14, ATN1, BRIX1, MYH14, MKNK2, NTNG1, GLIS2, SERPINF1, DICER1, LRPPRC, DDIT3, SERPINE2, RNF167, CORO1B, CELSR1, C1QTNF6, WDR6, TEX2, TBL1X, SOX11, CTTNBP2, NHSL1, RPL18A, PLXND1, KDR, STOM, SUGP2, ARMC8, DCBLD2, BRI3, NDUFB3, ERBB2, NOL4L, STX4, SLC19A1, IRS2, TXNIP, MAD1L1, RPL27A, G6PC3, IGLON5, SV2A, SPG21, RABGAP1L, CCDC66, PTCH1, TMEM245, TCTN3, NFKBIZ, RPL10, CERS4, TAB2, ABHD14B, MSANTD4, PLIN2, CAST, SLC38A2, TRAM2, CLU, RASAL2, SLC39A12, IFT20, DHX29, ZMYM2, SMC6, ZDHHC3, NF1, PFN2, KRT17, CBX6, APC, GCHFR, TUSC3, NHLRC2, RPL19, RRAGD, PPP2R5C, CCDC51, XBP1, TTR, JMJD1C, PAX6, DNMT3A, DNAH14, CDH7, ZDHHC21, NKAP, FAM171A2, NMT1, USP47, CXADR, UBXN2A, EIF3B, SLC39A10, YES1, MZT1, NT5C3B, MAP1LC3B, BSG, VAT1, AK5, CMTM8, BLOC1S4, RPL36, CAMSAP2, EXD3, BIRC7, CERS6, RPL35, SYT17, KLF3, SPG11, GATAD2B, SLC2A3, PPARA, SPPL2B, PANK3, CSNK2A2, KIF26B, HSD17B14, TRAF7, KDM3B, RPLP0, FOS, PTPA, PET100, PITX1, FAM174A, DHPS, FSCN1, CRB2, LRP8, GNAI3, DYNC1LI2, PMEPA1, SLC25A29, CIRBP, ATXN1, CLIC1, C1R, MYG1, NDUFB5, RGS5, TF, CRPPA, SIPA1L2, SELENOW, RAP1B, S100A10, SREBF2, ZBTB41, COL18A1, FAP, TNFRSF1A, UROS, ACVR2B, PODXL, IGSF9, MEPCE, CSTF3, THY1, SOX15, PRKG1, BTC, MED13, AHI1, YAP1, TMSB4X, LRMDA, UBE3C, NUBP2, FIGN, TMEM97, SPON1, TMEM151A, PRPS1, EXOSC3, SNX3, PXYLP1, RICTOR, DACH1, TRIM36, ZBTB4, NECTIN2, JPT2, LAMA5, PTBP3, ITIH5, MTSS1, UBR5, ERBB4, CCAR1, MAP3K12, TGIF2, PAN3, FNDC3A, ARL4D, RAX, GAPDH, TBKBP1, VPS13A, TRMT112, PIEZO1, RFLNB, PGK1, CLCN4, PEX39, TMX4, KRIT1, PLPP1, HCFC1, IRF2BP2, ATXN7L3, PSENEN, FURIN, NHP2, SLC4A2, MYRF, POM121C, FZD7, GGA2, CHRNA3, SLIT3, NNT, NDST1, DHCR24, SETX, PKP4, RPLP1, THAP12, HMGN2, ARF4, C1orf35, SHPRH, IGFBP2, TASOR2, TULP1, ST3GAL4, SLC6A13, GSTM3, RPA2, SNAPC2, CTSH, PTPRM, ZFAND3, SHANK2, PPP4R1, SPNS2, MPST, ASPM, PNRC1, STAG1, TMEM223, CMPK1, SCT, KANK1, ELOF1, TMEM33, KIF21A, PKD2, PICALM, SOAT1, EMP3, KDM5C, PGAP1, TAGLN, DIXDC1, GOPC, TNFRSF21, ZNF536, LRRC61, MGAT4B, PTPN11, CRABP2, PEG10, RPS4X, DRD4, PRRC1, PRH1, HACD1, LTBP4, AP2A1, MTR, GALNT18, SLC5A3, MKRN1, OLFML2B, SERTAD1, MMP2, B4GALT5, KIF21B, CNOT1, GPRC5A, TIMM17B, DYNLL2, CCDC167, ARPC2, PPM1A, PAXBP1, MBD6, MICU1, BAIAP2, RNF41, DOCK7, DDB1, TMEM263, C15orf61, BEX3, DERL2, TLE4, CRB3, BCAM, SNRPF, SLC35F5, IFI16, ARNT2, INSIG1, TTC9C, RPS16, HBG1, PLCE1, EPN1, MRPS11, BACE2, PUF60, SHISA5, PJA2, OTX1, SLC39A6, RPN1, HSDL1, ASXL3, FHL1, DSC2, TTYH3, MXD1, NSD1, LAMA3, CTBP1, JAK1, HMGN1, PKP2, TGFBR1, SLC2A1, DMXL2, UBN1, BAMBI, GAS1, B4GAT1, MCL1, SEMA3B, NCCRP1, CDC50A, STIM1, TANC1, MAP3K1, CCDC152, STRA6, TMEM63B, RNH1, HSD17B2, GTF3C6, WDR82, MMP24OS, DCN, TRPM4, MRPS2, COL8A2, SLC25A6, SH3BGRL3, ATP2B1, MIF, ZNHIT6, SLC7A8, SNRPA, AEBP1, MYL12A, MAB21L1, SLC75A1, TMEM120A, DDRGK1, NFKBIA, NRDE2, HORMAD2, APOLD1, SLC7A1, DDR1, ZNF322, PFKM, MRPS12, PHF10, HDIP1, IFITM2, KANK2, DCT, HMGCR, CDK12, AKT2, ATXN2L, INPP5F, PLEKHA3, HYCC1, GNAI2, HNRNPA1, PPDPF, MITF, ABR, IL6ST, CSRNP1, DEGS1, DTD1, USP9X, ZBTB20, ARL6IP1, IRF2BP1, SF3A1, CLCN3, ARHGAP29, NCOA7, COPS3, UIMC1, NUDT3, HS6ST1, ACSF3, STIP1, COMTD1, NOP53, TUBA1C, NENF, LTA4H, ADAM10, ABHD14A, BARD1, CHORDC1, IGF1, APOE, TSHZ2, EXOC3, MTUS1, OGT, GTF2H2, SLC20A1, DNAJB2, CNPY3, SOX12, RPL38, RAB1A, ZBTB10, ZDHHC9, HOMER3, ARID1B, IQSEC1, SV2B, TMED2, SPARCL1, GSN, THRAP3, PALM, TATDN1, SHB, TOMM20, CIAO2A, TBC1D9, HLA-B, TUBB4A, GOLIM4, DENND11, TCF7, MT-ND4, REL, LY6H, IPO7, BMP2, GANAB, RPL17, MRPL54, MED16, TMEM123, LIX1L, COX7A1, TMEM208, CEBPZ, WDR48, PDGFA, LMNA, NXN, NRBP2, POU2F1, ASS1, LCOR, FUOM, SLC7A6, DESI2, CDH11, WFDC2, RPS10, ANGPT1, SC5D, NIPSNAP1, ATG13, PKP1, GYPC, SFSWAP, KLHL3, ADAMTSL3, SMG1, POLE4, EEF1A1, COL3A1, OPCML, CERK, PEG3, MBNL2, NAP1L1, TEX264, RPS12, GDI1, AVEN, SRP9, CEBPD, MTF2, ATG12, DMKN, PDPN, SPARC, PTEN, GABARAPL1, NUPR1, SLC7A5, WDFY1, CKS1B, AP2A2, PRRX1, RABGAP1, TMEM167B, TNFRSF14, SLC40A1, ADIPOR2, HMGA2, SGF29, LTAP1, MIGA1, RPA1, SLC20A2, ABI1, LSAMP, DSP, MAP2K4, TMPO, GRAMD4, GMDS, PHLDA1, COL1A1, NR2F2, TARBP1, SHROOM3, RPS6KB1, FGD4, ALDH9A1, COL5A1, NEO1, ERF, MRPL10, RAB27A, SLC26A7, GOLM2, ARNT, HMGN5, CDCA7L, YWHAH, HMGB3, WDR35, LUM, SNRNP200, AVPI1, RXYLT1, SAR1B, IGFBP4, UACA, CALM1, TGFBI, CELF1, TMEM242, RBM47, GUCY1A1, ZNF362, SINHCAF, CHD4, USP24, HAPSTR1, TIAM2, ZNF385D, TSTD1, HOMER2, FN1, JADE1, INTS1, MAN2A2, RPLP2, CEMIP2, RAB32, LBH, FKBP3, SPSB3, SERINC2, SLC4A5, PELP1, BMP7, RAP2B, PMPCB, B3GAT3, NRP1, IFT122, FLOT1, SMARCC1, HSD17B11, MYO1C, MIEN1, WNT5A, AP5M1, SNRPD2, B3GALT6, EEIG1, KCND2, SLC4A4, CRYAB, SLCO3A1, TRPC4, BMP6, LRRC23, GNAS, PPP1R13B, VKORC1L1, LHX2, MT-ND5, RNASE1, EHMT2, KLF16, FAM162A, IGFBP7, DGCR2, SMOC2, ZMYM3, RXRB, CEP57, HLA-E, TYR, PPP6R3, MGST1, UBE2D3, SLF2, RARRES2, PHACTR4, AMOTL1, TP53I13, ABCC1, PCDH18, C11orf96, COL15A1, TMED5, CCSAP, ACBD6, RAB2A, PDE4DIP, PTDSS1, TIMP3, RORB, PTPRK, ENOPH1, RAB5A, BCL7A, PKIB, FADS3, C12orf76, CA14, NHSL3, PI4K2A, IGDCC4, CNPY4, TCF4, PPP1R12A, GIT1, FBL, KAZN, AGPAT2, PTGS2, MT-ND4L, PLEKHA1, C19orf81, LGALS3, TSPAN9, DCP2, DIPK1B, TP53BP2, NELFA, SAT1, CAVIN3, DYNLT1, ADRA2C, ECHDC2, GPC3, FZD6, IPO5, HACD2, ARHGEF12, NHERF2, COQ4, TGFBR3, PM20D2, EXOC4, RPL27, H2AX, RPS28, TOMM5, PTP4A3, IRF1, AASDH, DCPS, BEST1, DHX15, LATS2, TEAD3, FADS1, SLC41A3, PLAT, IL17RD, PRMT7, VPS54, GPSM1, HYOU1, AMFR, RHOC, RERE, CC2D2A, PELI2, CNDP1, ADO, DDX3Y, APH1B, EIF2B1, ATP13A3, CRBN, KIF1B, AKAP12, CAMK2N1, FOXK1, ABLIM1, TMEM41B, SMC1A, EIF4A3, ANGPTL2, HIGD2A, PWWP2A, C1orf198, MT-ND2, VIM, SATB1, TBCD, WWC2, TSPAN14, RPL26, CELF2, SMIM1, NME3, LENG8, MBOAT7, NPW, MAGI2, TTC17, MYL6, SYNGR2, TGM2, SLC7A2, FADS2, NR3C1, HMGA1, PURA, THOP1, BGN, FSTL1, FABP3, MRPL55, USP7, FXYD6, MYEF2, NUDT9, ALG5, TMEM268, HNRNPUL2, DLG1, RPS4Y1, BLTP1, RC3H1, ANO5, PKNOX2, HBA2, CYYR1, PSMA2, GLCCI1, COL11A1, MAP4K1, RPL11, STRN4, SLC6A15, TMEM165, PLXNB2, IGFBP6, S100A11, SELENON, NDNF, LIN7A, LGR4, AUTS2, SCD, KIF1A, RFXANK, NSUN5, KDSR, REC8, COL5A2, NPDC1, SMAD2, LPL, ACAP2, MT-CO1, FGFRL1, EDN3, COL9A3, GNPDA1, C19orf53, SREBF1, JKAMP, SERPINB6, MAFB, NET1, BDH2, PGAP6, GBA1, VPS13C, MT-ND6, CHD7, CSKMT, ENO2, NECAB2, FZD2, COL4A1, RAB29, KMT2C, KCTD12, CST3, NUP62, RPL32, RNF44, KIF1C, KLHL24, SHROOM2, ACTN1, TSC22D4, LYPD1, CHADL, AKR7A2, SLC16A8, STT3B, LUC7L2, STARD10, CD82, PPP1R15A, FAU, RPL23A, IMMT, RPL23, SGTA, FBXW11, GNS, N4BP2L2, DCTD, SYCE1L, TXNDC12, YTHDF3, ZFP36, SVIL, SLC45A2, POLD2, ZFP36L1, TMSB15A, RPL14, HSPA8, RPS6KA5, RPS21, ABHD5, RPS9, PLAC9, TMEM164, SRP72, MT-CO3, SURF1, COL14A1, UQCRC2, ZDHHC12, MAGT1, LIPE, ZCCHC8, ARAF, TRPM1, IGF2BP3, MPP2, VASH1, RPS29, TRPM7, RPL26L1, ZFHX4, ARHGDIA, LSS, GTPBP8, SFRP1, STOX2, MLLT1, MEX3A, DHRS7, PCNX1, ZNF451, ZNF138, KRT19, TRIM33, LDLR, DNAJC1, WBP4, RAB33A, COPB2, SRSF3, BUD23, SEL1L, MPDZ, ADAD2, FRZB, ZFP14, MTMR10, CCNK, COBLL1, CTNNBL1, CTSK, UCHL1, ROBO1, MEIS2, FLOT2, STK32C, TNRC18, CPXM2, ATP6V1E1, GLMP, PRR5, PDCD4, MAPKAPK5, CIB1, OBSCN, ADI1, POR, CDKN2AIP, TBC1D14, LAMA4, HUWE1, LIMS1, MZT2B, FNIP2, B4GALT6, ZMYM4, TSC22D1, NUMA1, OTX2, ATP1A3, ALDH2, ANKRD10, IGF1R, TUBB2B, PIP4K2B, FAM234A, SRSF4, EMC9, FUT8, INAFM1, BCL9, NUDT5, MT2A, PPP3CA, SMAD4, CMC2, ZNF787, TENT2, LAMTOR3, SQLE, RRBP1, TIMP1, TOM1, CSTB, NPFFR1, GTPBP1, AGT, BCL9L, SOBP, MXRA8, AP3S1, SFPQ, TAX1BP3, TMEM88, UBE2N, FGF2, RPL9, LIN7C, NXT1, NANOS1, SNX13, MED24, ERGIC1, FOXC1, ANXA7, OGN, CAPRIN2, HES1, PPARGC1A, NCOR2, MRPL2, GPRC5B, TMEM201, H2AC25, LIMA1, MRPL23, ARB2A, AHDC1, CPNE1, INO80C, CSRP2, IFT43, RAMP2, PIKFYVE, TRIM24, UBE2I, MRPL1, STRAP, RPL39, PIK3C3, CYP2W1, SAMD5, WHRN, LMO4, NIFK, CISD2, RPS7, LARS1, BMP8B, HABP4, RPL35A, COL4A2, BHLHE41, ZNF521, TULP4, KBTBD11, CDC42EP5, PDGFC, PFDN6, IGSF3, FBN2, NPIPB5, RND3, MACROH2A2, PLCG1, PDCD6IP, PSMG1, ELN, EMP1, FZD3, KLHL23, AKAP8L, KDELR1, CLDN3, CPED1, HECA, ECRG4, BRK1, RPP25, RPS27A, RPS24, PEAK1, LAMB1, LRATD2, DAZAP2, TMEM106C, PREPL, CD99, SPPL3, C22orf39, SNX5, GADD45A, ERLIN2, IDH3B, TTLL4, ATF7IP, AKIRIN2, LSM3, MAP1B, THUMPD2, SRSF1, MPC2, SDF2L1, AXL, WNK2, BCAR1, HSP90B1, FASN, PPP1R9A, FKBP1A, DNAJA1, C8orf33, ANTXR1, ELOVL5, LGALS1, CREBL2, SACS, CLCN7, KLF2, ALS2, MSH2, TCP1, MRC2, PPP1R15B, DYRK1A, UNC50, PBX3, PRKCI, NOG, PGD, COL1A2, CPEB4, UBAP2L, GTF2F1, AGRN, YEATS4, FGFR3, LARP1, SCUBE3, SLC3A2, OXR1, NBPF19, MAG, FOXC2, EFEMP1, AKAP11, SPCS3, ARRDC3, PLEKHG3, IFRD1, PLP2, SYNE1, RPL29, LSM10, RPL34, SPNS3, ISCU, XPOT, RPS19, TMED1, MRPS26, FGFR2, YWHAQ, SLC30A7, NCKAP1, PPP1R3E, SMARCA1, CARD19, CITED2, ITM2A, ENAH, TMEM101, TIMP2, RNF13, ABCF1, TUBB4B, CRIM1, PMP22, MLANA, SEC14L1, PPIC, KLF10, SPOP, TPP1, LAIR2, RANBP2, ITPKB, EFEMP2, MICOS10, SCARA5, UNC45A, MFAP4, ARLN, HIPK2, TSPYL4, NCOA3, VAT1L, NRP2, SOCS6, OGDH, PRR13, ATP1B1, SPTBN2, HSBP1L1, SNRPE, MT-ND1, ASAH1, ZNF664, DDX5, ELF2, LYPLA1, HLA-C, MBNL1, ZBED3, RPL37A, EMILIN1, JUP, MAGED2, KTN1, NAV1, EIF1AY, PTPN14, SELENOM, MT-CYB, SGCE, SLC7A6OS, MBD5, MED25, NFATC2IP, TCF7L1, ANXA1, PDGFRA, ILK, PSD3, LYZL4, GPR180, PARD3B, MT-ATP6, KDM3A, CPE, SYS1, BTG2, TTC39C, UBA1, FCGRT, UQCC3, FHL2, ERMN, SYMPK, CIZ1, TTLL7, ARPP19, ALDH3A2, ZFPM1, PMEL, ARF6, ELOC, S100A13, RPE65, RRP15, NDUFA13, HSDL2, MDN1, RPS26, GPR143, SLC8A1, DTX3, APOC1, SPNS1, JUNB, MT-ATP8, PKIA, RAB38, SOX6, HBA1, CHD6, AIF1L, NRAS, RBM33, SKI, PUM2, UPK3B, SNRPB, ELP5, ADGRV1, UTP18, POLDIP3, LRRC20, GATAD2A, SPX, SYNC, ABCA2, RPS2, CTDSP1, NDST3, EIF4EBP2, TAF15, EPB41, TSPAN10, TIA1, TUBB2A, PKDCC, FNIP1, HERPUD1, BRD3, PPP1R7, TPT1, SH3BP5, RBM42, PTGDS, RARB, NPAS1, UHRF2, MYO5A, TSPO, MORN2, RAB11FIP1, CIC, H2AZ1, IARS2, SELENOP, SERF2, SHOC2, MYADM, KIRREL1, PCOLCE2, CTSC, NID2, FILIP1, SMURF2, RPSA, PXDN, SYNPO2, HEXIM1, PAFAH1B2, DTNA, PLEKHM2, SFRP4, FAM217B, SPHK1, WFDC1, CCNL1, RAB1B, CLK4, CCNG1, PGM5, DAG1, MRPS16, LIPG, TDG, LAMB2, PRSS33, KIAA1958, SND1, TRAPPC2L, PAK4, DVL3, PCBP4, APLP2, TMEM115, GGH, ACYP1, BAG6, CDC5L, LRBA, RPS6KB2, ZNRF3, TMEM14A, TMEM160, TRIM47, RELN, CASK, MYO5C, H2AC20, CDH2, SDHD, FAM193A, DUSP5, TUBB6, PTPN12, ZYG11B, TPI1, UBE2G1, PARD6B, USP46, RPL12, SPATA13, KAT6A, ALDH3B1, RPL13A, ARF5, CPLANE1, RALGDS, SYNGR1, HIPK1, MTHFD2L, DSG2, SPATS2L, SUPT5H, TPM3, PPP2R5A, CXCL12, OLFML3, JARID2, EHD3, RFX1, BLOC1S1, HNRNPA1L3, TUBA1A, CYCS, EPM2AIP1, PYGO1, CNN2, NT5C, RAB4A, PRKACB, CERT1, AGTRAP, ZBED5, HLA-A, LSM5, RNF213, GALNT7, IER2, MCFD2, KHSRP, TRIM13, ZNF326, SURF2, PGAM2, TNS3, JAG1, SERTAD2, CS, BICD2, CCDC85B, SNX27, ATP11B, DPYSL3, RUFY2, MAP1LC3A, FBLN1, PRKX, ARMCX6, FOXP4, LRP5, TPM4, EBP, MBD3, CHCHD10, COX17, TMEM18, RPS27, FAM3C, RRAD, UBE2H, C1S, MAL2, SKIL, STARD7, KLF5, AIG1, TMA16, TNKS2, CADM1, FSD1L, SNTB2, BROX, SLC25A37, SLC38A1, RGR, WASHC4, RNF38, TIMCC, FMR1, ACTR10, RPL37, PLXNB1, RRAGA, PPP6R2, ABHD12, RPS18, STK24, WNT2B, RPS23, IL11RA, SUPT4H1, PLOD1, FXYD1, SULF1, RALGPS2, DSTN, SOCS3, PABPC1, WASHC2A, PNPLA6, MAFF, TPRN, FOXP1, TNNC1, BACH2, WASF2, SLC35D3, BACH1, STX16, CHCHD5, MEST, PCOLCE, TRPM3, SLC25A1, TMEM109, RAI14, NBAS, PHKG1, COL6A2, ACIN1, MYO10, NCKAP5L, UBR4, RPL18, EGR1, CASP2, SMOX, ZNF593, GGCX, FAM171B, IVNS1ABP, INPPL1, RBP7, NCAM2, MT-ND3, CCDC47, NAA25, RSL1D1, BCL11A, PIGM, RHOF, NCKAP5, CYB5R1, TMED7, HRAS, NFIX, NKAIN4, SMIM20, KIF12, TPGS1, CNOT6L, PLPP2, RPL13, ZNHIT3, CLSTN1, SRSF8, TSPYL1, DNALI1, LONP2, PCBP2, BCOR, NRIP1, STAT3, IST1, ERBIN, JSRP1, MPC1, AZIN1, CCDC6, BICC1, ICE2, CKB, NCOA2, BASP1, LZTS2, PITX2, PLCD3, PQBP1, TMEM98, TMEM222, AP3D1, RAPGEF2, ADAM15, CCL2, CADM4, CRK, RPS11, BCL7C, MAPK6, TRAP1, RAB3IL1, RAB5C, WDR86, NRL, SNN, CUTA, TRPS1, PRDM16, RASSF8, BAX, POM121, MLLT10, HMGCS1, PAICS, MPHOSPH9, FAM174B, SERPINE3, ZBTB44, MGP, ZFX, PARP14, RPL31, PCED1A, GARRE1, WWC1, DHX30, PTBP2, EPB41L2, RBFOX2, ALG3, RTL8B, ENTREP1, SMARCA4, ARL4C, FARSA, PLBD1, DPP7, MRPS25, BTG1, SURF4, NTRK2, MFN2, OTUB1, MT-CO2, ETNK1, FNBP4, PEX7, RARA, RASSF3, EMCN, PRDX1, EPB41L4A, SLC38A11, UQCRH, RBM26, TSPAN6, MIB1, PIK3R1, NELL2, HERC2, TAGLN2, ARID1A, SLC44A3, SEC61A1, TUBA1B, APP, METAP1, OSBP2, RAI1, GIPC1, EVA1B, TNFAIP8, RCC2, PRKAA2, MORF4L1, SLC25A46, DPM2, HPF1, DENND1A, ACOT11, WAPL, SDHA, BDP1, PPP1R10, FOXF2, DUSP1, ASPSCR1, AGPAT1, TNRC6A, TOMM70, RNF217, NICOL1, TAOK1, UBE2K, ROCK2, ENTPD4, CAVIN1

Column: table_s2_ddad007.xlsx-CECs-Unnamed_0
Caption: PCW and later (20 and 21 PCW) stages of development of the second trimester (**Supplementary Material, Table S2**)  Click here for additional data file
Genes (409): CD74, SYNJ2BP, LAMP1, FBXO9, CCDC61, HLA-A, TMEM273, CRELD1, SLC35A1, RPL35, C14orf119, CBX6, DDX3Y, MFSD1, TAP2, ZNF205, SNAPIN, PPIC, ANXA11, SND1, DCT, FLRT2, CAPNS1, KBTBD7, IRF2BP2, BTN3A2, RPS27, KXD1, BCR, IER2, FAM110D, CIAO3, CHKB, STC1, EHD2, RRAGA, IGFBP4, ABHD14B, GDAP2, PPT1, RAB24, BCKDHB, SYNPO, UACA, CFH, NSD1, B2M, ABCB1, ABT1, THRA, TLL1, ASF1A, FOLH1, ZBTB38, C2CD2, SQSTM1, HBG1, HACD3, THOC3, MRPL3, RPS16, TGFBR2, TCEAL9, MTERF2, PLK2, ZNF384, FOXC1, ABHD6, EPHX2, ATF6B, LAP3, LMNA, HNRNPA1L3, FBXL5, EEF1A1, UBE2J2, KLF9, TSC22D1, FBXO3, LIPA, ECSCR, AKAP12, CLEC14A, KLF13, TEFM, CLU, CERT1, CREB5, RPL10, MRPS18B, UNC13C, PALD1, IMP3, EPHX1, RPL18, CASKIN2, TOM1L2, RYK, ARV1, RPL6, ANAPC7, OAS2, PPP1R16B, SMARCD2, HSPG2, PMEL, IARS1, TPRG1L, PSMD9, RBP7, RPL27A, NUAK1, COA5, FKBP1A, SLC37A4, THEM6, RPS29, ANTKMT, LTA4H, PFKL, TUBB, EGR2, RNASE1, PRCC, THYN1, PINK1, ANKRD65, ELAC1, HS3ST1, NUCB1, KLF10, KLHDC10, GNAI2, IL15, TRMT13, ZNF521, VMA22, LEPR, ARRB1, INKA1, BCAM, WASF2, THAP11, CAMKMT, NLGN4Y, PNMA1, RPS11, PTGIS, TRMT112, POLDIP3, C1orf35, RPS26, PDCD6, DIS3, THRAP3, DUSP1, NAPA, KDM5D, RTP4, SIX3, BMP4, UNC50, HES4, PRCP, CPNE2, RPS18, ZNF780A, APOL1, TSPAN31, UTY, RAPGEF3, QSOX1, DPP4, GIMAP4, ACAT1, TNFRSF14, NSL1, TNFAIP3, ANKRD13D, ATPAF1, ARAP1, DHRS1, ASB8, SLC4A1AP, THSD1, AKR1C3, PCID2, AVPI1, TMEM250, MAP1B, ATG4C, PARP4, KEAP1, MRPL2, FOXO1, RPS19, FTSJ3, GPR146, STARD8, SULT1C2, COMT, KLHL20, CTSH, EMCN, ZNF423, SRPX, EIF3L, CNOT11, PGM5, ZNF467, IGFBP7, ING1, APOL3, MRPS17, RPS4X, POLK, BBC3, RNF14, EXOSC1, HDAC7, NUP42, ARMC1, RBM14, CLEC3B, RPL38, CCDC102A, SIRT7, NR2F2, VAMP3, RASSF9, ALDH9A1, TUSC2, TMEM109, CD151, TGFBR3, VIM, C1orf115, GFOD1, ESCO1, SYCP2, ZEB2, HSP90AB1, SRSF5, NALF1, NOSTRIN, CCM2L, RAMP3, TMEM44, FCN3, ENG, GOLPH3, TNFSF10, MMRN2, SNRPN, EIF1AY, CYYR1, CTNNAL1, GRWD1, ECH1, SOX18, VAMP2, OTUD1, VPS4B, SGSM3, TRMT2A, DUSP12, YWHAB, MOGS, PECAM1, EEF2, ZBTB8A, NEURL1B, NR3C2, HLA-DMA, CISD1, LTAP1, RGL2, AP1S1, PRPSAP1, RPL21, MDFIC, CASP1, RPS4Y1, SMAD7, HRCT1, ACOT2, CARD10, RUNX1T1, ING4, TSPAN18, FLVCR2, CCDC88C, EIF1, FRY, GLOD4, FBXL15, PROCR, EIF3B, ACVR1, ARL2, ECHDC2, EBAG9, ITGB4, FLAD1, SPSB1, TUSC1, PTK2B, ETFRF1, HABP4, JAM2, APLNR, KRCC1, RPLP1, TSPAN5, EIF3D, RPL36A, AASDHPPT, PAM, RPL23, HLA-DRA, VOPP1, RBL2, LEO1, APOL6, CDK9, TFAP4, DMWD, GIMAP7, PKN1, ZFY, FAF2, SS18L2, GDF3, ROBO1, VMP1, ST6GAL1, SPARCL1, KLF2, HSD17B12, GNG11, AP2M1, LTC4S, GRN, PYCR2, SERPINE1, MTRES1, FAM120AOS, ARL2BP, ALDH2, CAVIN1, PEX6, PTMA, FAM111A, ADIRF, STRADB, GATA2, ZBTB20, CD320, B3GNT2, TSPAN4, UNK, ATP2B1, MAP3K11, MVP, PPCS, RPL37A, TXNDC9, HLA-B, NAGK, RPS10, LGALS3, MEOX2, TNFRSF1A, YPEL1, RPS17, ELL2, POLE4, GIMAP8, FOXP1, GIMAP1, RNF144B, PLPPR2, CALHM2, SDAD1, NCBP2AS2, MANSC1, MIF, MOCS2, KANK3, NOVA2, METTL3, CEP68, SEPHS2, INSIG2, TTC8, LYSMD2, SSR3, LIMD2, OTUB1, WDR73, NPDC1, HBG2, TSR2, PHACTR2, GABARAP, RPL17, SLC44A2, RPL13A, SMIM19
